Source: Rummagene, which extracts columns of genes from supplementary tables. Genes are given as human symbols even where the study used another organism, and not in the table's order.

Genes (16): CREBBP CSTB GRB2 IFI30 IFNG IL12B LGMN LY75 MALT1 MAP3K2 MICB NLRP3 PAG1 RIGI STAT1 TAP2
Column: fimmu-11-00498.nxml--Host_targeting_genes
Caption: In the original article, there was a mistake in **Table 1**  EBV miRNAs targeting host immune related genesIL12BLY75IFI30NLRP3CREBBPTAP2RIG-IMAP3K2STAT1IFNGNF-kB signalMICBCSTBLGMNIL-1R1MALT1GRB2PAG1CXCL-11

Paper: PMC7147502
